Paper: PMC12076051
Source: Rummagene, which extracts columns of genes from supplementary tables. Genes are given as human symbols even where the study used another organism, and not in the table's order.

Column: mmr-32-01-13555.nxml-Table_II-Gene
Genes (8): PGD TKT NQO1 KEAP1 SOD2 SOD1 G6PD HMOX1
